Paper: PMC10865191
Source: Rummagene, which extracts columns of genes from supplementary tables. Genes are given as human symbols even where the study used another organism, and not in the table's order.

Column: jmir_v26i1e45209_app2.pdf-1-S14
Genes (12): RPS15, RPS16, RPS17, RPS18, RPS19, RPS20, RPS21, RPS23, RPS24, RPS25, RPS26, RPS27
